Source: Rummagene, which extracts columns of genes from supplementary tables. Genes are given as human symbols even where the study used another organism, and not in the table's order.

Genes (78): ABCC8 ACHE ACTA2 ADRA2C ADRB2 AKR1B1 AKT1 APOB APP BACE1 BAD BAX BCL2 BCL2L1 CASP3 CASP8 CASP9 CAT CCND1 CD163 CD40LG CFLAR CREB1 CSF2 CYCS DPP4 DRD1 EGF ESR1 F7 FLT1 FOS GSR HIF1A HMGCR HMOX1 HSPA5 ICAM1 IGF1R IL13 IL1B IL2 IL4 IL6 INS JUN KCNH2 KDR LDLR LTA4H MAP2 MAPK1 MAPK14 MAPK3 MAPK8 MMP1 MMP2 MMP9 NOS2 NR3C2 ODC1 OPRM1 PON1 PPARA PPARG PTGS1 PTGS2 SCN5A SERPINE1 SLC2A1 SLC2A4 SLC6A4 SOD1 TIMP1 TYR VCAM1 VEGFA XIAP
Column: IPHB_60_2019281.nxml--Gene
Caption: SHD that are displayed in Figure 3(A). The potential gene-related ingredients are listed in **Table 2**  The potential target genes associated compoundsXIAPVEGFAVCAM1TYRTIMP1SOD1SLC6A4SLC2A4SLC2A1SERPINE1SCN5APTGS2PTGS1PPARGPPARAPON1OPRM1ODC1NR3C2NOS2MMP9MMP2MMP1MAPK8MAPK3MAPK14MAPK1MAP2LTA4HLDLRKDRKCNH2JUNINSIL6IL4IL2IL1BIL13IGF1RICAM1HSPA5HMOX1HMGCRHIF1AGSRFOSFLT1F7ESR1EGFDRD1DPP4CYCSCSF2CREB1CFLARCD40LGCD163CCND1CATCASP9CASP8CASP3BCL2L1BCL2BAXBADBACE1APPAPOBAKT1AKR1B1ADRB2ADRA2CACTA2ACHEABCC8

Paper: PMC8741256
